Source: Rummagene, which extracts columns of genes from supplementary tables. Genes are given as human symbols even where the study used another organism, and not in the table's order.

Genes (83): KIF5B TTC38 LCN1 MMGT1 PLCD1 PDIA5 EIF3I VWA1 FLOT1 HGH1 PRPF31 MTCL2 GABPA MTO1 GRB2 GNS CTCF NQO1 RPP30 PSMF1 PTTG1 VIPAS39 ARAF CALD1 SNX1 RBM17 CSTF3 RB1 TRIM28 AHSA1 MAGT1 SRP19 PHGDH TRPV2 VAMP3 EMD CCN2 CELF2 GSDMD FTO APOA4 KCTD2 ARFGEF1 NMT1 UMPS WDTC1 MCCC2 CMC2 UBE2I RIPK2 SCFD2 TBCE STX7 MTMR2 EOGT MCM4 AGRN AHCY NUMB VPS16 SUMF2 XRN1 SRSF9 FADS2 UBR2 ABI1 DDX23 BCAT1 DECR1 POFUT4 NEFH PTGR3 RC3H1 MAX COA3 WDR11 ACTC1 ETFB RRP8 AP3S1 RIC1 GFM1 CTU1
Column: Table_4.XLSX-Feuil1-proteins
Caption: demonstrate that exposure of HBMEC to γ-valerolactones can also affect the expression of proteins (**Supplementary Table 4**)  Effect of the γ-Valerolactones treatment on the expression of proteins in HBMEC cells: proteins differentially expressed  Click here for additional data file

Genes (55): UBE2J1 TUBB4B TUBB6 COL4A2 BSG STAG2 RPS2 KIR2DL4 ACTN1 TINF2 CSRP1 HEXB CTNNB1 RHOJ AGO2 DRC4 SURF4 PKIG UBC ABL2 RCAN1 GDI1 SAE1 H2AC19 PPP2CB RPS11 NRP2 SLC7A1 PDCD6IP FAM120B FTH1 RPN1 RPL32 PRPF8 LRRC59 ZFTA RPL8 PUF60 SYNPO DHRS3 NHERF2 BHLHE40 AP2M1 LRRC8A SLC25A6 AIMP2 PLCB1 GDF15 TSLP ANKDD1B MYO5A RAP2C STK25 SLC39A14 ACLY
Column: Table_1.XLSX-Feuil1-mRNA
Caption: To seek the functional pathways that could be modulated by DE protein-coding genes (**Supplementary Table 1**)  Effect of the γ-Valerolactones treatment on the expression of protein-coding genes in human brain microvascular endothelial cells: mRNAs differentially expressed  Click here for additional data file

Paper: PMC8033932
